Paper: PMC4849849
Source: Rummagene, which extracts columns of genes from supplementary tables. Genes are given as human symbols even where the study used another organism, and not in the table's order.

Column: BrannonMCS000620.nxml--Gene_symbol
Caption: tumor encoded 18 shared and nine private somatic short variants (point mutations or indels; **Table 1**)  Genomic variants detected by whole-exome sequencingFUBP1RNF212RP1CPXM2CACNA1CABCC9NTSCACNA1HAMFRSPENSYT6ZDBF2YEATS2CCDC71LKIAA1045CCDC180CNNM1MICAL2KDM4ETSPAN8CORO6AKAP1NOTCH3CPAMD8ZNF420ZNF473KRTAP10-3HTRA2LRATCREB3ALOX5KNDC1SLITRK6PMLARHGAP35RRP1
Genes (35): CACNA1C, AKAP1, TSPAN8, KNDC1, RRP1, SPEN, YEATS2, PML, CPXM2, CREB3, MICAL2, ABCC9, LRAT, SYT6, ZNF473, KDM4E, FUBP1, ARHGAP35, SLITRK6, CPAMD8, ALOX5, CCDC180, CACNA1H, CCDC71L, ZDBF2, AMFR, NOTCH3, NTS, HTRA2, ZNF420, CNNM1, RP1, CORO6, KRTAP10-3, RNF212
